Paper: PMC8296714
Gene lists read by software from the paper's tables and supplementary files (Rummagene). Names were converted to human gene symbols, whatever the organism studied; row order is not kept.

Column: 10020_2021_341_MOESM1_ESM.docx-0-Antibody
Caption: Western blot was performed as previously described (Xu et al. 20**1**)  Additional file 1. Table S1. The primary antibodies used in western blot
Genes (8): BCL2 BGLAP CALCR CREB1 GAPDH RUNX2 SP7 SPP1
